Gene lists read by software from the paper's tables and supplementary files (Rummagene). Names were converted to human gene symbols, whatever the organism studied; row order is not kept.

Genes (2288): ZFYVE16, FCGR2C, HMGB2, MYCBP2, BIN1, RBMX, LMAN2, RSBN1L, CDK2AP2, CEP43, RPL10A, RPL22, PET100, ATP5ME, MYO5A, NFKBIA, WDR54, ARPC4, RNF167, WASHC3, BLOC1S1, ARID1B, RBM22, C3, TAMALIN, SLK, PEX2, GLRX3, HLA-DQA1, ANXA1, TMED8, TCP1, SAMD9, FCN1, N4BP2, CLNS1A, NUDC, PYCARD, LAMTOR5, PFDN6, TCIRG1, CXCL3, SLC4A7, RPL13, DYNC1H1, ATRX, MARCKS, ATP13A3, PER1, ANAPC11, CCT7, TXNIP, GOLGA4, STAT6, ATP5MC1, MPEG1, MED27, MEF2C, MRPL22, CALHM6, HNRNPM, NBEAL1, ATP5PO, PCBP1, RPLP0, ELAVL1, COA8, PPT1, APBB1IP, ICOSLG, DDX52, ZNF655, TXNL4A, PTGER4, STMN1, SMAP2, ARPC3, ALOX5AP, PTAFR, PUM1, MGST2, RPS11, FAM120A, NDUFA3, PSMD9, PRNP, ISG20, DAB2, BAZ2B, MIIP, ENO1, ARL14EP, NFKB1, RAB11FIP1, CNTRL, HLA-F, P2RY13, SPG11, PPP4C, TMEM259, TYROBP, CUTA, MRPL52, COXFA4, CRYZL1, ZC3H14, NAT8, CDC42SE2, TNNI2, RPAIN, PLAC8, SRP19, EIF2AK4, CFLAR, FOSL2, CHCHD3, ZFP36L1, UBB, BUD23, NCK1, SSRP1, POLK, CST3, ZFR, EFHD2, TREM2, COX5A, RBX1, RPSA, RNMT, DICER1, SKP1, HIGD2A, CSF2RA, MRPL13, ATP5PF, HLA-DRB1, MGAT1, IFITM2, CLIC1, JUNB, NUDT1, PAXX, APLP2, PDCD5, H2AX, SELENOF, EREG, EEIG2, SERINC3, UMOD, BBX, USP53, CSK, EIF4A3, ATP6V1G1, C1orf54, PPCS, CDK4, RLF, PSMD8, DDIT4, ROCK1, AKIRIN1, ZNF267, ZNF451, GBP2, LAMTOR3, ANXA11, RPS21, AP3B1, ZC3H7A, ZNF106, CHPT1, APAF1, UBAP2L, IFT25, PILRA, RFC1, GSDMD, SP140, ETHE1, AKAP11, MCRIP1, WDR77, PEA15, TAOK1, ATP5MG, H4C3, FCGR2A, TMEM219, RIPK2, RPLP2, EIF4G3, TAGAP, SLC20A1, PYURF, DDX21, CIAO2B, RAB21, TPR, USP9X, CEP95, RPS16, OAZ1, ATF7IP, ZC3H13, OCIAD1, NSD1, KPNB1, RPL24, JUND, RUFY3, EIF4G2, SERP1, FAM177A1, RPL19, HNRNPUL2, DYNC1LI1, SECISBP2L, RPL8, RPL27, CLU, TACC1, RBM17, RNASEH2C, FNBP4, KMT2A, SRRM1, UBTF, PPFIA1, LY86, TNPO1, DMAC1, GIGYF2, TUT7, UBE2V2, SNX9, MANBA, CAPZB, SH3KBP1, C12orf57, CBX3, APP, MAP3K2, TYMP, GNAQ, WFDC2, ZBTB44, PBDC1, H2AZ1, ACADVL, TTC19, NDUFS7, ALDH2, DYNC1I2, IQGAP1, RPS12, RFT1, FAM111A, ENHO, DNAJB6, ARFGAP3, YIF1A, TCEAL9, DGUOK, UBE2D3, SMIM26, YTHDC1, CCNY, ARL6IP4, GDI2, TXNL1, PRKACB, XAF1, THOC7, CYBA, SAFB2, NDUFA2, CPPED1, SAP18, CCDC47, SELENOT, RPS4X, OGFRL1, PSMB10, SLC15A3, CYB5B, SEC13, CEBPZOS, EIF3H, MED7, GTPBP6, U2AF1L4, HLA-C, CCDC85B, CCNB1IP1, ARPC1B, UFM1, TMED10, OAF, PARK7, UBE2B, ALDH9A1, NUDT3, CYRIB, RPS20, FIBP, TUG1, RPS27L, MTMR14, ISG20L2, PAPOLA, P4HB, CD99, MRPL55, POLR2B, ACTB, RPL34, NUBP2, GLIPR2, IER2, HNRNPH2, AP2B1, SRSF9, CTSL, IFNAR1, TMEM167A, MT-ND5, RPS15A, ARHGAP5, SLAMF7, RAB11A, RAP2B, AKAP13, PCSK7, PSMA2, THBD, IGFBP7, BAZ1B, RAB2A, SLC8A1, USP7, CTBP2, HSP90B1, ZC3HAV1, LMO2, PDLIM2, SFT2D1, MFSD1, CAST, PPP1R14A, SCAND1, SKIL, HLA-A, ZCCHC8, HLA-DMA, SIPA1L1, PSMB8, PKN2, UNC119, SLC25A6, IFRD1, ATP2B1, PHF20L1, APOL6, USP36, CCDC50, C19orf25, PPP1R12A, XBP1, SELENOP, NENF, ARF6, ZEB2, NKTR, MS4A4A, BAX, PSME1, EEF1B2, CSRNP1, NUDT14, TTC3, LILRB1, MRPS18B, DUSP5, CD52, COPE, DENR, SNAI1, NDUFA13, PLXDC2, PSMB9, CHD9, ARID4B, MT-CO1, ISCA2, RESF1, DCAF13, RPS25, PHACTR1, NELFCD, PSMC5, MT-ND4, COX7C, CYC1, MYD88, METRNL, NDUFA12, HELZ, TNFSF10, SYNGR2, PFN1, HLA-DQA2, GNG5, TIMCC, PTGES2, RTL8A, RPS8, ACBD3, PPDPF, PLEKHF2, SPCS1, SNRPA, FXYD5, PPIB, SIGIRR, HLA-DQB1, HCLS1, LILRA5, NCBP2AS2, OCIAD2, CD1C, ALDOA, SYNE2, SNRNP70, MRPL47, PTP4A1, MYH9, IFIT2, HSPA6, EIF3B, ATP5MC2, NCSTN, COMMD3, LSM8, SPAG9, PDE4B, CLEC10A, HNRNPK, CSF1R, B2M, ZNF638, IFIH1, RRBP1, BCL11A, RC3H1, BCL2, SEC61B, KLHL5, PSME3IP1, RPL37, PSENEN, KRIT1, SGK1, COX20, FAM13B, BRK1, RPL7, PSMB4, UQCR11, PCGF5, CDK11B, PIN4, WDFY4, HSD17B11, NDFIP1, UPP1, USE1, ATP1B3, FERMT3, RBM3, MTIF2, LEPROT, FAM89B, TET2, FRYL, ST3GAL6, ALYREF, HINT1, SYNCRIP, NR3C1, STMP1, NUCB1, TXNDC12, CAPG, RAB32, YIPF3, UQCR10, TMEM131, IL16, WSB1, MT1X, ERH, RPLP1, S100A11, OXLD1, DNASE1L3, SARAF, YBX1, NDUFB1, PHAX, CCL4, MT1G, PCM1, VBP1, MRPL20, NUB1, SZT2, GPATCH11, CARD16, PPP3CA, LSM4, ABTB1, SSR4, SLC3A2, MAPK1IP1L, ARL6IP1, RPL14, SLAIN2, EMC7, LYPLA1, ADAM19, TAF7, PPA2, HSP90AA1, MPST, AZI2, ATP5MJ, MTA1, ATF6B, SMNDC1, KLF4, CKLF, DNAJC4, DRAP1, MT-CO3, METTL22, HADH, SNRNP25, TRAPPC4, S100A6, HES4, CAPZA2, FAM162A, ERP29, CD55, ROMO1, BCAS2, TAF9, DOCK2, UNC93B1, COX14, IL1RN, DBF4, CD2AP, NOC2L, AP2S1, MBOAT7, MIMS1, TIFA, ETF1, XPO1, BTF3L4, MRPL4, CARD8, S100A8, GRB2, TAF12, SRSF10, MICOS10, DAZAP1, BST2, NRIP1, MRPL11, EFCAB14, MS4A6A, PARP4, HINT2, RSL1D1, NAF1, EVI2B, TAF1D, KLF9, SPTSSA, TIMM17B, TXN, EBAG9, RABL3, REST, HEXIM1, TEP1, SSBP4, GMDS, CD53, HIGD1A, TBCA, MCRIP2, CYRIA, NDUFB2, MVP, TMEM109, ENY2, CUL5, DNAJC7, UQCRC2, MICOS13, TLR1, MRPS21, CD40, SYAP1, RPL39, TNF, B3GAT3, TBC1D10C, PLK2, SMCHD1, MAP4K4, AURKAIP1, BRD2, COPS6, MFN2, LMNA, ILF3, FGD3, SELL, NBPF14, C6orf62, YWHAH, ARPC2, SYNE1, UROD, ZNF644, GPX1, BPTF, ARPC5, STIM2, COPB1, ITPR2, CD81, RTF2, GTF2A2, APC, UBL5, DOK2, PCBP2, TSPYL2, FRY, SH3BGRL3, PHF11, IL13RA1, PLP2, QKI, RTN3, EEA1, KCTD12, RPAP3, LTB, SP140L, VAMP8, ADI1, YME1L1, NDUFA1, RGS2, SRPRB, MBD4, CYB561A3, RB1, SPSB3, TBCB, ARIH1, PCNX2, ERP44, GAPT, ALDOB, ACIN1, DHRS4L2, PRPF38B, ST13, MYOF, GPR183, RER1, NAXE, JUN, LTAP1, ANXA4, TMBIM6, MILR1, EVL, CDKN2D, RHOQ, COPS9, CEP250, SLC38A2, CAPN1, MRPL21, YY1, ACOT13, ZFP62, GABARAPL2, NCOA4, IL32, RALB, RPL27A, CD1D, ICAM3, ANKRD12, MACROH2A1, PDHB, DCK, IGFLR1, PRDM1, GNL3, CYBB, ARPC5L, TMOD3, ATP5F1E, C16orf54, TOPORS, ZMIZ1, HSPA9, EPB41L3, PRPF40A, EPC1, MPHOSPH8, ATP6V0D1, RIPOR2, FOSB, NDUFAF4, CD44, GPR65, USP8, AP3S1, SHLD1, MRPL36, TMEM192, LSM12, CD48, ZBTB38, SRSF5, JKAMP, UBQLN1, SMARCC2, ZRANB2, PPIF, SGK3, LIMD2, SNX17, PABPC4, NCOR1, IL6R, PSAP, DDA1, WDR82, MIF, POLR2G, RPS6KA3, NDUFAF3, CHMP2A, RNASE6, TGFBI, CEACAM4, DBNL, FXR1, DDOST, QSER1, RNPC3, NUCB2, NEMF, MYG1, EPSTI1, AFF4, TNRC6A, EIF2AK2, PDCD2, ATG3, CWC25, NDUFS4, PURA, DDT, EMC6, CDC40, ESCO1, RPL23A, HMGN3, AKNA, UVRAG, MBP, SLC25A20, OTUB1, MZT2B, DBI, SEC62, TSC22D4, TAX1BP1, CTR9, UBE2Q1, C5AR1, CALCOCO2, PRMT2, HLA-DRA, EIF1, SHOC2, MEF2A, MT1E, NCOA7, NARF, FIS1, LCP1, PSMA7, GALK1, RPA2, SLC9A7, CALM2, MAX, BROX, CDKN1C, ZFAND5, PARVB, ARMCX3, TSLIG1, NEDD9, HAGH, CLINT1, SEM1, RAP1B, DUSP6, RPL36A, POMP, HSD17B10, PIK3C2A, LITAF, HP1BP3, CDKN1A, ARL2, DUT, NCF4, DLST, HSPA1A, SELENOS, ACTR2, CHLSN, RAC1, SERBP1, BEX4, MAD2L2, RNF138, RPL35A, CPNE3, GSTP1, COXFA4L3, MED30, BIRC3, SP110, MAP3K5, ANKRD17, EIF2S3, HSCB, SAMD9L, SMARCA5, TUT4, INO80E, LMAN1, ADAM28, HSPD1, PTPMT1, MED4, CARD19, VEGFA, LPCAT2, LSM1, MYSM1, CIRBP, TAF10, ZFAND2A, VEZF1, TP53BP2, LARP7, LCP2, IL4I1, ARSA, NARS1, RSRC1, ABI1, FILIP1L, PRMT1, MSRB2, RPL13A, SRSF2, FBP1, NEDD8, AIF1, NIN, NR4A3, CHMP5, COX8A, LYRM4, TP53I13, ADD1, PPP1R10, UBE2K, CIAO2A, CASP1, ZFC3H1, RUNX3, INAFM1, DHX29, IRAK3, PLEKHJ1, SCAF11, PREX1, RPS4Y1, CLEC4A, FGD2, CUX1, XPA, CCT3, PTPRC, PTGIR, LAT2, SLC16A3, NDUFB8, PDCD6, TPM4, ENSA, AAK1, TIMP1, MYL6, GPRIN3, SHISA5, SRSF7, CFL1, HNRNPD, DOCK10, AREG, RPL7A, CD86, FARSB, CLNK, SKAP2, BCL2A1, CTSD, EIF5A, RPL15, WASHC4, HNRNPA2B1, PJA2, S100A10, EWSR1, SMARCC1, SNRPF, CDC5L, SHKBP1, MT-ND1, RAB7A, HAVCR2, TLE4, HEXB, EIF3A, CYTH4, GTF3C6, PSMB6, RPL18A, CCNDBP1, CCDC112, H3-3A, SSR2, TMEM208, TARS1, GLA, CTDSPL2, UBE2E2, NDUFS5, STK4, CFAP298, CD84, RBMS1, ABRACL, ANPEP, YBX3, CIRSR, ERO1B, AK2, RAB8B, MRPL12, RPS3A, OAZ2, PAXBP1, GMFG, MAP2K2, NBDY, TAGLN2, ATOX1, EIF3M, SRGAP2C, PSMB1, PSMA4, MSR1, FKBP1A, ATP1A1, RBPJ, SLC23A2, BTF3, CD37, PRRC2C, ACSL4, PCF11, OXR1, TMF1, DERA, GCC2, HTATSF1, SF3B5, NOP56, TUBA1A, LPAR6, ZNF706, IKBIP, SNAI3, IRF2BP2, AFTPH, GOLIM4, RAB8A, TRA2A, CCSER2, PRMT9, RAB31, ARID5B, ARF5, SDCCAG8, PHLDA1, ST14, NIPBL, IER5, SNU13, PTGS2, RBM47, REX1BD, ATP5F1B, OARD1, NLRP3, TOB2, ATG101, NFKBIE, TIMM8B, NOP16, ZNFX1, GAPDH, GADD45GIP1, XIAP, STX10, CEP85L, UQCRQ, SLC25A36, WDR45B, OTULINL, KMT2E, RBBP6, NFE2L2, TXN2, NBN, DNAJA4, LRRC58, CEP350, MCUR1, PAIP2, RPF2, FBXO6, FKBP15, FYB1, RPS27A, PLEKHO1, RPS7, PTBP3, NDUFA9, ILF2, NPAT, NSMAF, POU2F2, ESD, LRIF1, CENPC, SNX3, HSPE1, CDV3, SLAMF8, MNDA, CAMTA1, RPL29, TMEM147, BID, LBR, MRPS35, GNG7, KPNA4, IFI16, IVNS1ABP, MRPL41, CCDC124, LYST, MTCH2, STAG2, SMC5, TSC22D2, PSME2, TMED9, APRT, EPS8, BBLN, HMGCS1, PDCD10, RNF213, TRAPPC1, HSPH1, RBM25, HNMT, ETV3, MT-CYB, THOC2, MED29, EIF3I, TRIP11, COPS7A, OLR1, AFG3L2, TENT4B, SUMO3, NADK, SF3B6, ARHGAP30, PLEK, CELF2, SETX, CHD1, DEFB1, KRT10, ITPR1, UFD1, PRDX6, UCHL3, QPCT, TMEM14A, LEPROTL1, CEBPB, SRRM2, CAMSAP2, MRPL43, ITGB1, NDUFB3, NSA2, RNASET2, NR4A1, NPM1, PRR13, NIBAN1, IMPDH1, FBXO9, SERPINB9, PAK2, PHIP, SIRT1, UBE2M, DCTN3, SRP72, DDX3X, HLA-DPB1, COA1, SDE2, FMNL1, PRDX3, F13A1, ZNF580, CTSZ, PMAIP1, RNF144B, IGSF6, ACAP1, PFDN5, MT-ND3, CHD3, CDKN1B, SLFN5, TMEM243, UBL3, UQCRB, ARHGDIB, HNRNPA1, CHMP4B, DDIT3, NDUFB6, ANAPC16, GSN, TMED2, BRD10, FUBP1, RBM39, CDC73, RBM5, CERT1, EIF5, ZFHX3, AMD1, OSBPL8, TMEM256, LPGAT1, ASH1L, NSUN6, POLR2I, TXNDC17, RAD21, RPS3, CBFB, TXNRD1, UQCC3, LGALS2, UBE2I, SLC31A2, BOD1L1, BDP1, ZNHIT1, CCDC25, SUPT5H, PCMTD1, DNAJC1, UBE2N, TMEM126A, TEN1, CX3CR1, IBTK, AXL, SESN3, CCDC186, SEC61G, TMEM134, JTB, SETD2, TNFAIP3, PPP1R15B, PRH1, PGAM1, UQCRH, ANAPC13, RANBP2, NAP1L4, TRAPPC2L, GK, FAM204A, HCAR2, RHOA, HLA-DOB, SHARPIN, NDUFB5, ELOB, CD47, TLN1, KTN1, CSTB, PRKCD, ZNF800, SPATS2L, BHLHE40, CYLD, FDFT1, RPL31, ELF2, CFP, CNPY3, RPL3, RACK1, BAG3, FOXO3, NOP58, MRPS7, POLR2E, CD74, EIF3J, PDRG1, TIMP2, DNAJB14, COASY, ELOF1, RPA3, RPS19, PLEKHM2, RPS13, PRP4K, CCND3, RALBP1, DNAJC13, PIN1, RBBP8, SF3B1, STX11, EGLN3, CPM, LSM5, MANF, TMEM126B, PTPN1, TCF4, NME3, ODC1, PNN, PTPN6, CSRP1, WNK1, HNRNPH1, PSMC3, INHBA, COX7A2L, ATP6V0E1, MRPL28, DDX6, SNRPD2, RIOK3, SFPQ, FAAP20, VTI1B, TALDO1, EIF3E, CCND2, CPEB4, SPG21, VIM, IFI27L2, SPOUT1, NFIC, TBC1D15, PPP1R2, GNB4, PLEKHA2, SELENOK, SLC12A1, YWHAZ, EID1, NFKBIZ, RPL9, BLTP1, MRPL27, FOXN2, VPS28, STING1, PPP1R15A, NRBF2, N4BP2L1, SART1, EXOC6, COA6, ALKBH3, SMIM12, KAT6A, BATF3, TRA2B, IRAG2, IK, CCDC107, DPP7, TIPARP, MRPS34, SUCLG1, HSPA1B, CNOT7, CDC42, HOOK3, KIF5B, PUM3, RABIF, IRF7, ATP5F1D, FKBP8, ATP6V1F, CD63, IGBP1, NAAA, SLC25A11, TM9SF3, TFEC, CXCR4, ZRSR2, LAMTOR2, G0S2, DENND10, CRIP1, DDRGK1, YLPM1, HNRNPA0, GHITM, CAMK1D, ZNG1E, MIDN, ARGLU1, AP1S2, CKS2, DDX5, JAK1, IER3, NIPSNAP3A, CXCL14, AGA, RIF1, MAGEF1, FBXL15, DHX36, FPR1, BCAP31, ZBED5, NACA, LST1, RNASEH2B, CDC50A, FKBP5, INSIG1, GBP4, RPL5, HNRNPR, LSP1, PPID, SMARCA2, EML4, STK17A, UQCRFS1, SPI1, BANF1, PRPF6, BUB3, ACTG1, CEBPZ, HLA-E, GBP1, DPM3, COX7B, LRRFIP1, ITGAM, FLII, DYNLL1, BNIP3L, USP16, ARLN, PRKDC, LGALS1, OTUD1, KPNA3, FOS, PAG1, UTP11, LSM3, HLA-DPA1, TBL3, TWF2, ZBTB1, PNPLA8, DUSP3, TIPE2, CCDC59, S100A4, PSMD4, EIF4A1, RANBP1, MAN1A2, CANX, WAPL, CLCN3, PPIA, MARCKSL1, GADD45G, WDR1, GNA15, GAS2L3, PCNP, ELOC, SNRPD3, JAK2, GCA, LUC7L3, PSMD14, MRPL17, GAPVD1, UBE2L6, PXK, ADD3, MAF, RASSF2, DDAH2, IFT20, EDF1, WDR70, CORO1C, ANKRD26, NR4A2, SINHCAF, SNRPG, TAOK3, MAFF, ELOA, SON, YTHDF2, DECR1, ANKRD36B, SDAD1, ZC3H6, NONO, TNRC6B, GUSB, PPIP5K2, SPECC1, TRMT1, CYSTM1, MT-ND2, UBXN1, KLF10, IPO7, CBX1, ITSN2, SPEN, LAMTOR1, SLC25A5, PPA1, CCAR1, ZSWIM6, MYL12B, VDAC2, CTNNBIP1, CFDP1, TSPO, ZNF703, TNFAIP8, CHD4, HMGA1, C19orf53, GGPS1, DNPH1, COX6B1, C1QBP, CD69, LCORL, MRPL23, MCTP1, REV3L, TLR4, TRIR, PHB1, ANXA7, NFKBID, RHOG, MPHOSPH10, FOXN3, RPL12, EIF3L, TMEM230, VAPA, DPM1, EMG1, MYLIP, RGS10, CCNG1, SUMO1, EIF6, PRDM2, HERPUD1, PTMS, EEF1D, PSMA1, SLTM, LYZ, PABPC1, RPS19BP1, CREM, RPS9, TOB1, ACTN4, TMEM59, LRP1, RPL30, JMJD1C, MYDGF, MED13, VSIG4, TOP2B, RPS24, EIF3K, COMT, SMC6, VDAC3, AIMP2, TOMM22, KRTCAP2, NOP10, LAMTOR4, BCLAF1, GNAS, SH3GLB1, RPS6, NDRG2, PTPN12, CYB5A, RNF13, LAPTM4A, CCT8, EXOC5, WDR83OS, P2RY10, EGR1, ABCF1, TMEM176A, COTL1, RAN, CSNK1D, DIPK2A, ZBTB10, MALT1, KLF6, RNF168, NDUFB11, BSG, ZNF331, PPP4R3A, STAU1, MED28, MGMT, NDUFB4, NDUFV2, TAX1BP3, NUBP1, SERPINF1, HSF1, APH1A, BTBD7, GOLGB1, H2AJ, TGIF2, RPS23, ATP6V1C1, CTSO, ANTKMT, SPTY2D1, ABI3, FRMD4B, PTRHD1, DST, HLA-DQB2, MRPS28, PARP14, CIB1, PLXNC1, RPL38, EIF4EBP1, TMA7, RPS5, TMEM123, TMEM273, COA3, HBEGF, BLOC1S6, TMPO, HTATIP2, CACYBP, USP3, GGTA1, TUFM, PHACTR4, XRCC6, EPB41, MGRN1, ROCK2, ODR4, PDIA3, MT-ATP8, ARHGAP18, BMP2K, RPS29, RRP1, TEX264, COX6A1, PPP2R5E, HECTD1, NHP2, RILPL2, GRN, ITGA4, PIAS1, ZBTB7A, SREK1IP1, RSU1, EGR2, ANKRD11, CCL4L2, NUP214, A2M, PNRC1, RB1CC1, F8A1, MAFB, GPBP1, STK17B, WBP11, PKM, MYL12A, FUS, MTX1, FAM107B, TMEM258, CEP170, IL1B, CLN8, RABGGTB, OSER1, PALLD, RPS14, NCOA1, SPCS2, SWAP70, ECH1, CD300C, COX17, IRS2, HIPK2, EZR, VASP, AIP, CLIP1, LILRB4, PPP1R11, RBCK1, RPS18, TM9SF2, GSTK1, BTG2, CCDC12, SDHC, TUBA1C, SRSF8, RPL36, PPP4R2, RPL21, DUSP23, KDM5A, TPI1, MS4A7, AMPD3, MRC1, TRMT112, TMEM80, CCL3, ANXA2, RPL6, AP2M1, DGKZ, PLD4, RPL37A, DDX27, CTSS, AKAP9, GLG1, SENP6, RPS2, PSMA3, LYPLAL1, GPCPD1, ATP5MC3, COX6C, NUMB, METTL26, SRI, GABARAPL1, DCTN6, UTRN, ZFAND6, NSD3, SP100, SQSTM1, WIPF1, USP10, CD83, SSB, MRPS16, LYN, TOP1, WDR46, ZNF493, MRPL3, BHLHE41, TLE3, C1D, GPSM3, MZT2A, GPX4, REL, C12orf75, EIF1AX, SNRNP40, CASP4, RNF145, ATP5MF, PRDX2, TIMM13, NCF2, COX4I1, PSMB3, TTC5, CRELD2, SRGN, RBBP4, MIOX, RAB1B, POLE4, EMP3, PURB, NUFIP2, DERL1, GTF2H1, PAFAH1B1, SMC1A, TTC1, ACO2, JPT1, RASSF5, MYADM, MRPL34, RPS27, ERAP2, SOX4, UFL1, DNAJC3, ZNF503, POLR2L, CD33, MLX, GNB2, ZNF226, VPS29, NDUFA6, NOLC1, STN1, PRKCB, TRADD, XRN1, CHD2, COPS2, HSPA5, ARHGAP21, KGD4, RPS15, CCDC43, SLC39A4, SECISBP2, HSP90AB1, NECAP2, ELL2, DNTTIP2, UXT, RASSF4, SEC31A, TECR, POLR2F, CORO1A, MAP1LC3B, SH3BP1, ACSL3, SDF2, RPL10, ANKRD39, PAK1, CSDE1, EIF3D, NDUFAF8, SNX10, MT1H, CASP8AP2, GTF2H5, LACTB, COX5B, TRIB1, CFD, REPS1, PSTPIP1, HDDC3, MBD2, MCL1, N4BP2L2, DDX24, RPL17, PTGR3, PSMF1, DUSP1, DCTPP1, NUDT5, SUZ12, IDH2, ARID3A, SNRPD1, YIF1B, SLC41A2, SMS, STXBP2, PHPT1, SUPT4H1, RPL41, AHSA1, SPART, LIMS1, NDUFB10, SIGLEC9, UQCRC1, JOSD1, HOXA5, RGS1, ST3GAL4, ATP1B1, RPL28, PRELID1, KHDRBS1, POLR1F, CXCL2, NAPA, MRPL48, H1-2, FCGRT, RPL11, CLTB, SKIC3, FAU, SETDB2, SAMHD1, PTTG1IP, SERPINB6, PSMD3, RUNX1, MT-ND4L, CPVL, CAPZA1, ZNF511, SUB1, NDUFS8, SLC43A2, ACAT1, HNRNPC, RPL35, RAPGEF1, SPP1, MRPL9, HLA-DRB5, HLA-DOA, GPANK1, HMGCL, ARID4A, KHSRP, PLAUR, HCCS, COPRS, STXBP3, WASF2, GNAI2, EIF5B, DAD1, BLOC1S2, AP1M1, SPINT2, FKBP2, CDC42EP3, VPS4B, MRPS6, UFC1, CCL3L1, GNA13, SEC11A, NDUFB9, SOD2, CEP57, LSM7, GADD45B, XRN2, PHF14, MSH3, MBNL1, SLC25A3, PDZK1IP1, CD164, CLEC2B, ADIRF, NDUFC2, CD22, RABAC1, MTDH, CORO1B, PIK3R1, TMEM42, VPS36, APOE, OSBPL11, HNRNPUL1, ETFB, STX18, HDLBP, ACADS, KDM6B, RTRAF, CWF19L2, TMEM179B, NOL8, GPX3, HMGN2, CHID1, DPYSL2, PDZD11, COX7A2, PHACTR2, ATRAID, POLR2K, SRSF11, RAB5IF, SERF2, PFDN2, CYP20A1, CCDC32, TNFAIP2, CCRL2, TRIP12, SMDT1, CUTC, APPL1, KDELR1, PPIL4, CD14, PLIN2, FLT1, NASP, WDSUB1, AHCY, RPL4, CYB5R3, RPS28, NINJ1, DCAF7, ITGAE, CNBP, UCP2, GNAI3, CALM1, TMEM248, ANKRD37, COPS8, VPS13C, DNAJA1, UBE2D2, MAPKAP1, URI1, MAP2K1, STAT1, DDX17, OTULIN, ARL8B, ANKIB1, EEF1A1, CSGALNACT2, NDUFS6, ARL5B, TMSB4X, CTSB, QNG1, SOS1, RNH1, ATP6V0B, SSNA1, DDX1, DTWD1, CD68, WDR45, SAMSN1, PPP4R3B, IRF8, RSRC2, RGCC, CHCHD2, UBA52, EBNA1BP2, SRP14, RHOC, GSTO1, H2AZ2, RECQL, ARL4A, OST4, FGFR1OP2, ELF1, TOMM7, ATF3, CFAP97, ATP5F1C, H2BC5, LRRK2, HNRNPU, GMFB, PAF1, RAB13, GPN2, EMC10, MPC2, LSM6, NDUFB7, NCOA3, ALCAM, DUSP2, CCDC88A, PRDX5, NDUFA8, HAT1, TRIM38, CCNL1, CCNT1, GYPC, LRRC25, CXCL8, FCER1G, SELENOH, CHML, LRRC59, GUK1, UQCC5, OSTF1, DYNLT1, KMT2C, LAMP2, NAMPT, TCERG1, LSM10, ARL4C, PHF3, TRAPPC3, A1BG, B3GNT5, RPS10, RPL18, LMO4, EGR3, DNAJB1, USP34, RBM26, SUMO2, H1-10, RSL24D1, NFU1, HES1, EIF3G, SAR1A, TANK, YTHDF3, C1QB, PECAM1, SHTN1, DHRS1, VCP, CHORDC1, HCST, ACAP2, NUP58, ITPA, HPS5, SBDS, FGD4, ATF4, LCOR, YTHDC2, C1orf162, WASHC2C, FBXW7, CITED2, MPC1, MIER1, HSBP1, MED13L, MICAL1, GLS, TRABD, APEX1, ETS2, NUCKS1, MSL3, RPL32, NUCLEOLIN, HLA-B, PCYT2, ERN1, DEK, CLK1, NICOL1, ID2, TAPBPL, COMMD6, TMSB10, APOBEC3C, PICALM, NDUFAB1, RPS17, CLEC11A, CREBBP, LSM2, ARHGAP24, MRPS5, CD2, AKAP17A, MDM4, FNIP2, TSPAN13, OAS1, GADD45A, MT-ATP6, SNX29, R3HDM2, VMP1, ATP5F1A, MDH2, HEXA, DNMT1, PTGES3, CRTAP, BTG1, PGLS, JAML, CGAS, RASGEF1B, CAP1, GZF1, ADPRS, ZNF292, TMBIM4, GET3, LY96, AHCYL1, HMGN1, RYBP, PPP1CA, FABP5, SSBP1, RSF1, PTPRE, ATP5PB, CDC26, SRP9, BRWD1, ERG28, NDUFA11, SH3GL1, TMEM176B, CISD2, SRSF1, IDH3A, RPL26, MIS18BP1, PLAAT4, CYBC1, CCDC71L, ZCRB1, KDELR2, DPP4, CHMP1B, GOLGA8B, COMMD7, NUDT2, NABP1, POLE3, COPZ1, BRD4, TENT5A, EIF3F, GEMIN7, DDX18, TBC1D7, SNRPE, JMY, FXYD2, TMEM14C, SF3A3, IMMT, CD1E, RPL36AL, NCF1, C14orf119, STARD10
Column: Table_10.xlsx-DC-gene_id

Paper: PMC8085501 (part 4 of 12)
